Gene lists read by software from the paper's tables and supplementary files (Rummagene). Names were converted to human gene symbols, whatever the organism studied; row order is not kept.

Genes (10): TNF EP300 STAT3 OPRM1 MAPK14 MAPK8 CCR5 S1PR1 JAK2 IL1B
Column: fcvm-08-700630.nxml--Unnamed_1
Caption: median (Figure 3C, Supplementary Figures 1, 2), and the gene name is presented in **Table 2**  Candidate targets of SBP on CAD screened by Cytoscape and their degreesSTAT3MAPK14IL1BEP300TNFMAPK8JAK2CCR5OPRM1S1PR1

Paper: PMC8425485
